Paper: PMC10730979
Source: Rummagene, which extracts columns of genes from supplementary tables. Genes are given as human symbols even where the study used another organism, and not in the table's order.

Column: SRT-29-e13536-s001.docx-0-S100A9
Caption: are significantly separated, indicating that the outcomes were reliable. Two hundred seventy‐one co‐DEGs (Table **S1**)  Supporting Information  Click here for additional data file
Genes (49): ACSF2, AKR1B10, BCL2A1, CD274, CLDN8, COBL, CSTA, CXCL10, CXCL9, CXCR2, GBP1, GPR15LG, GZMB, IFI27, IFI44, IFI6, ISG15, KLK10, KLK6, KYNU, LAMP3, LCN2, LDLRAD3, LRG1, LRP8, LYN, LYZ, MMP12, PARP9, PDZK1IP1, PHYH, PI3, PPARGC1A, PRDM1, RGMB, S100A12, S100A8, SLAMF7, SLC6A14, SLC7A11, SLC7A5, STAT1, TCN1, TGFBI, TIGAR, TRIM22, UBE2L6, VNN1, WNT5A

Column: SRT-29-e13536-s001.docx-0-GBP5
Caption: are significantly separated, indicating that the outcomes were reliable. Two hundred seventy‐one co‐DEGs (Table **S1**)  Supporting Information  Click here for additional data file
Genes (49): ABCC1, ADD3, AKAP19, AQP9, ARMCX3, BCL6, CALHM6, CARD6, CASP1, CBR3, CCN1, CFB, CLDN1, CNGA1, COTL1, CSF2RB, CXCL1, DHRS9, DUSP10, FBXO6, FKBP11, FOS, FOXQ1, GCNT2, HPGDS, HSD17B2, IGFBP5, ISG20, MATCAP2, MMP7, MMP9, NR4A2, P2RY1, PTGR1, RAB31, RNF128, RPL22L1, SAMSN1, SATB2, SEMA6A, SLC22A5, SLC26A2, SNX10, SRD5A3, TDP2, TLCD4, TUBB6, TYMP, WARS1

Column: SRT-29-e13536-s001.docx-0-TSPAN7
Caption: are significantly separated, indicating that the outcomes were reliable. Two hundred seventy‐one co‐DEGs (Table **S1**)  Supporting Information  Click here for additional data file
Genes (49): ABCD3, ACOX2, ACSL4, ADAMTS1, ADM, ANKRD22, APOL1, CAV1, CCL18, CCL20, CD55, CDC25B, CDH3, CHP2, CNTN4, CRELD2, CYP2J2, DEPDC7, EGR1, FCGR3B, GIPC2, HCLS1, HMGCS2, HSD11B2, IDO1, IL1B, INHBA, IRF1, LAMB2, LYPD6B, ME1, MNDA, MYEOV, NLRC5, PCK2, PFKFB3, PIM3, PLEK, PSMB8, RAPGEFL1, RNF24, SAMD9L, SLPI, STEAP4, TLR2, TNIP3, TRIB2, TWIST1, VSNL1

Column: SRT-29-e13536-s001.docx-0-GNA15
Caption: are significantly separated, indicating that the outcomes were reliable. Two hundred seventy‐one co‐DEGs (Table **S1**)  Supporting Information  Click here for additional data file
Genes (48): ABCA5, ACSL1, ADGRL4, ALDOC, BATF2, BGN, CCL4, CCN2, CEACAM6, CLIC6, CXCL11, CYP4F2, DDIT4, ECSCR, ERRFI1, FHL2, FMO5, GBP4, GRAMD1C, HYAL1, IER3, LAMC1, LGALS2, LILRB2, LIPG, MAFF, MT1X, MUC1, NCF2, PDE4B, PFN2, PI15, PMEPA1, PSAT1, PSMB9, QPCT, RGS18, SCIN, SELENBP1, SELENOM, SELL, SLAMF8, SLC13A2, SLC2A3, SLC44A5, STC1, TAP1, TLR8

Column: SRT-29-e13536-s001.docx-0-GEM
Caption: are significantly separated, indicating that the outcomes were reliable. Two hundred seventy‐one co‐DEGs (Table **S1**)  Supporting Information  Click here for additional data file
Genes (49): ADAMTS5, AEBP1, APLNR, C1orf54, CARD16, CASP5, CDHR1, CLEC4A, CRIP1, CXCL2, CYP2S1, DNAJB9, EDNRA, FCER1G, FMO1, FOXD1, GMFG, GNLY, GPR171, HOXA5, HSD17B11, HSD3B1, IL1RN, ITGB2, LPL, MAOA, MGP, MICB, MMP1, MXRA5, NAMPT, NEURL1B, NFKBIZ, PDZK1, PECAM1, PHLDA1, PRKAR2B, RHOU, SCUBE2, SERPING1, SLC16A9, SLC1A1, SLC23A1, TDO2, TENT5C, TNFSF13B, ZCCHC24, ZNF439, ZNF521

Column: SRT-29-e13536-s001.docx-0-IL6
Caption: are significantly separated, indicating that the outcomes were reliable. Two hundred seventy‐one co‐DEGs (Table **S1**)  Supporting Information  Click here for additional data file
Genes (20): C3, DUSP4, EPHA2, EPHX2, G0S2, GREM1, LAIR2, LGALS1, MEOX1, NOS2, P2RY13, PCK1, PLAU, PRRX1, PTGS2, SELE, SERPINA3, SPARC, THY1, ZG16B

Column: SRT-29-e13536.nxml--Name
Caption: network (Figure 3B). Top 50 hub genes identified by MCC were shown in Table **2**  Top 50 hub genes in network ranked by maximal clique centrality methodIDO1TNFSF13BMMP1ITGB2CCL18LCN2GBP5S100A12S100A9S100A8LILRB2MNDAFOSNCF2ISG15GBP1MMP7MMP12CTGFPLAUAQP9ISG20IFI44IFI6IFI27
Genes (25): CASP1, CCL20, CCL4, CD274, CXCL1, CXCL10, CXCL11, CXCL2, CXCL9, CXCR2, FCGR3B, GZMB, IL1B, IL1RN, IL6, IRF1, MMP9, NOS2, PECAM1, PTGS2, SELE, SELL, STAT1, TLR2, TLR8

Column: SRT-29-e13536.nxml--Name_1
Genes (25): AQP9, CCL18, CCN2, FOS, GBP1, GBP5, IDO1, IFI27, IFI44, IFI6, ISG15, ISG20, ITGB2, LCN2, LILRB2, MMP1, MMP12, MMP7, MNDA, NCF2, PLAU, S100A12, S100A8, S100A9, TNFSF13B
